Paper: PMC6427458
Gene lists read by software from the paper's tables and supplementary files (Rummagene). Names were converted to human gene symbols, whatever the organism studied; row order is not kept.

Column: sensors-19-01140.nxml--Class_Code
Caption: The PA and UA results are presented in **Table 6**  PA and UA for each class in the different types of RF classifications produced *PA (%)C1C2C3C4C5C6C7C8C9C10C11C12
Genes (8): C12orf57, C2, C3, C4A, C5, C6, C7, C9
